Gene lists read by software from the paper's tables and supplementary files (Rummagene). Names were converted to human gene symbols, whatever the organism studied; row order is not kept.

Genes (38): APOE, ARG1, CAPN1, CCL2, CCN2, COL3A1, CORO1B, CTSC, DSC1, DSP, FSTL1, HBA2, HRNR, IDH1, IGFBP3, IL6, JUP, KLK6, KPRP, KRT1, KRT10, KRT14, KRT16, KRT2, KRT5, KRT6A, KRT6B, KRT9, PZP, RBP4, RPL3, RPS12, SDC4, SEMA7A, SERPINE1, SPOCK1, THBS1, TUBB6
Column: 43032_2025_1884_MOESM1_ESM.xlsx-5um_DAPs-Gene_Symbol

Genes (217): A2M, ACLY, ACP1, AGRN, AHSG, AKR1B1, ALCAM, ALDH1A3, ANXA3, ANXA5, ANXA6, APOE, APP, ARF1, ARF4, ARG1, ARPC4, ATP5F1A, ATP5F1B, B2M, B4GALT1, BGN, C1S, C3, CALR, CANX, CAPN1, CCL2, CCN1, CCN2, CCT6A, CCT7, CD44, CDH6, CKAP4, CLEC11A, CLSTN1, CLTC, CNDP2, COL12A1, COL1A1, COL1A2, COL3A1, COL4A1, COL4A2, COL5A1, COL5A2, COL6A1, COL6A2, COL6A3, COPZ1, CORO1B, CST3, CST6, CTSD, DAD1, DCN, DKK3, DSP, DYNC1H1, ECM1, EIF2S1, ENO1, FBLN1, FBN1, FN1, FSTL1, GARS1, GC, GFPT1, GSTO1, H1-4, H2AC19, H2BC18, H3C15, H4C15, HNRNPA2B1, HRNR, HSP90B1, HSPA1A, HSPA4, HSPA5, HSPA9, HSPE1, HSPG2, HTRA1, IDH1, IGFBP2, IGFBP3, IGFBP4, IGFBP5, IGFBP6, IGFBP7, IL6, INHBA, ITGA2, ITIH2, JUP, KLK6, KPRP, KRT1, KRT10, KRT14, KRT16, KRT17, KRT2, KRT5, KRT6A, KRT6B, KRT9, LAMA3, LAMA4, LAMB1, LAMB3, LAMC1, LAMC2, LAMP1, LCN2, LGALS3BP, LMNA, LOX, LOXL2, LRRC59, LTBP2, LUM, MDH2, MFGE8, MMP1, MMP2, MMP3, MMP7, MSLN, MVP, MYDGF, NCEH1, NID1, NID2, NRCAM, NRP2, NUCB1, P4HB, PABPC1, PCBP1, PCOLCE, PDIA3, PDIA4, PLAT, PLAU, PLOD1, PNP, POSTN, PRDX2, PRDX3, PRKCSH, PRSS1, PSAP, PSMA1, PSMB2, PTGES3, PTK7, PXDN, PZP, QSOX1, RAB6A, RAB7A, RAD23B, RBP4, RCN3, RHOA, RPL13, RPL15, RPL5, RPL6, RPLP2, RPN1, RPN2, RPS14, RPS2, RPS5, RPS9, RTN4, S100A11, SAR1A, SDC4, SEMA7A, SEPTIN9, SERPINB7, SERPINC1, SERPINE1, SERPINE2, SERPINF2, SERPING1, SET, SLC25A3, SLC25A5, SND1, SPARC, SPINT1, SPOCK1, SPON1, ST13, STC2, TAGLN, TGFBI, TGM2, THBS1, THBS2, TIMP2, TMSB4X, TPM1, TUFM, TXNDC5, USP5, VCAN, VDAC1, VDAC2, VPS35
Column: 43032_2025_1884_MOESM1_ESM.xlsx-10uM_DAPs-Gene_Symbol

Genes (7): FAP, FSTL1, HPX, ITGA3, LAMC1, NXPE3, SPARC
Column: 43032_2025_1884_MOESM2_ESM.xlsx-Sheet1-Unnamed_2

Paper: PMC12271283
